Paper: PMC5433564
Gene lists read by software from the paper's tables and supplementary files (Rummagene). Names were converted to human gene symbols, whatever the organism studied; row order is not kept.

Column: cm-90-139.nxml--Gene
Caption: but only a few are likely to candidate for LRA defects in humans [28] (**Table 1**)  Candidate genes for human LRA disordersACVR2BC1ORF88CCDC103CCDC11CCDC39CCDC40CFC1Chromosome 6pCITED2CRELD1DNAAF1DNAAF2DNAAF3DNAH11DNAH5DNAI1DNAI2EPB41L5FOXH1GALNT11GATA4GDF1Kif3bLEFTY A,BMED13LNEK8NKX2-5NODALNPHP4PITX2PKD2SESN1SHHSHROOM3SMAD2TXNDC3UVRAGZIC3
Genes (34): ACVR2B CCDC39 CCDC40 CFAP53 CFC1 CITED2 CRELD1 DNAAF1 DNAAF19 DNAAF2 DNAAF3 DNAH11 DNAH5 DNAI1 DNAI2 EPB41L5 FOXH1 GALNT11 GATA4 GDF1 MED13L NEK8 NKX2-5 NME8 NODAL NPHP4 PITX2 PKD2 SESN1 SHH SHROOM3 SMAD2 UVRAG ZIC3
